Paper: PMC7734882
Source: Rummagene, which extracts columns of genes from supplementary tables. Genes are given as human symbols even where the study used another organism, and not in the table's order.

Column: medscimonit-26-e927078.nxml--Gene
Caption: Differentially expressed genes associated with prognosis of clear cell renal cell carcinomaHMGA1ARHGAP6PDZK1ABCB1TCN1SLC2A3LIN7AFOXJ1ANO3EPHA4ADAMTS15UGT3A1SLC22A2DHRS3SPTLC3SLC17A3CALCRLVAV3SCG5IRGMTINAGTFSLC44A4C1RLINC00313PKHD1C1orf194MMP24TMEM158ACE2NTN4HSPA4L
Genes (31): ABCB1, ACE2, ADAMTS15, ANO3, ARHGAP6, C1R, CALCRL, CFAP276, DHRS3, EPHA4, FOXJ1, HMGA1, HSPA4L, IRGM, LIN7A, MMP24, NTN4, PDZK1, PKHD1, SCG5, SLC17A3, SLC22A2, SLC2A3, SLC44A4, SPTLC3, TCN1, TF, TINAG, TMEM158, UGT3A1, VAV3
